Paper: PMC7106470
Source: Rummagene, which extracts columns of genes from supplementary tables. Genes are given as human symbols even where the study used another organism, and not in the table's order.

Column: main.nxml--Interference_with_co-inhibitory
Caption: have reported adverse events or overall detrimental consequences when interfering with T cell co-inhibition (**Table 1**)  Adverse events reported for interfering with co-inhibitory pathways during infectious diseasesreceptorPD-1PD-L1PD-L1(+high-dose anti-4-1BB)gal-9PD-L1(+CD137L)CD160PD-L1(+anti-TIM-3)CTLA-4PD-L2LIGHT
Genes (6): TNFSF14 CD274 CTLA4 CD160 PDCD1LG2 LGALS9
